Source: Rummagene, which extracts columns of genes from supplementary tables. Genes are given as human symbols even where the study used another organism, and not in the table's order.

Genes (14): ABCC4, ABCB8, ABCC3, ABCA5, ABCC11, ABCB6, ABCC1, ABCB5, ABCA3, ABCG2, ABCB7, ABCA6, ABCB10, ABCB11
Column: 41598_2020_77140_MOESM2_ESM.docx-4-Gene_name
Caption: Genomic DNA was extracted from peripheral blood using standard phenol–chloroform method and 50-**1**  Supplementary Tables

Paper: PMC7691501
